Gene lists read by software from the paper's tables and supplementary files (Rummagene). Names were converted to human gene symbols, whatever the organism studied; row order is not kept.

Genes (7): ANKRD26, ASXL1, DNMT3A, JAK2, KIT, RUNX1, TET2
Column: 40164_2022_301_MOESM3_ESM.xlsx-Foglio1-Unnamed_2
Caption: Next generation sequencing (NGS) analysis was performed on 44 patients; **3**  Additional file 3: Table S2. Variants identified by NGS analysis in 44 erythrocytosis cases

Paper: PMC9420251
